Paper: PMC5696171
Gene lists read by software from the paper's tables and supplementary files (Rummagene). Names were converted to human gene symbols, whatever the organism studied; row order is not kept.

Column: oncotarget-08-92157-s002.xlsx-Sheet1_2-Supplementary_Table_1_qPCR_primer_sequences
Caption: compared to respective control. All the primers used for quantitative RT-PCR are listed in **Supplementary Table 1**
Genes (8): CLDN3, CLDN4, GAPDH, KRT18, KRT8, SNAI1, SNAI2, TWIST1

Column: oncotarget-08-92157-s002.xlsx-Sheet1-Unnamed_2
Caption: compared to respective control. All the primers used for quantitative RT-PCR are listed in **Supplementary Table 1**
Genes (15): BCL2, CCNB1, CDKN1B, CLDN3, CLDN4, ELF3, ELF5, GAPDH, GRHL2, KLF4, KRT18, KRT8, SNAI1, SNAI2, TWIST1
